Source: Rummagene, which extracts columns of genes from supplementary tables. Genes are given as human symbols even where the study used another organism, and not in the table's order.

Genes (13): ACTB, IL6, TLR1, TLR2, TLR3, TLR4, TLR5, TLR6, TLR7, TLR8, TLR9, TNF, TOLLIP
Column: 1471-230X-11-138.nxml--Gene
Caption: that IL6 and TNF mRNA levels showed a positive correlation with TLRs (TLR1, TLR2, TLR**4**)  Toll-like receptors and Tollip mRNA correlations with IL6 and TNF mRNAs in Rectum mucosa from UC patientsTLR1TLR2TLR3TLR4TLR5TLR6TLR7TLR8TLR9TOLLIP

Genes (12): IL6, TLR1, TLR2, TLR3, TLR4, TLR5, TLR6, TLR7, TLR8, TLR9, TNF, TOLLIP
Column: 1471-230X-11-138.nxml--GENE_mRNA

Genes (10): TLR1, TLR2, TLR3, TLR4, TLR5, TLR6, TLR7, TLR8, TLR9, TOLLIP
Column: 1471-230X-11-138.nxml--Gene_Transcript

Paper: PMC3287145
